Paper: PMC9597463
Gene lists read by software from the paper's tables and supplementary files (Rummagene). Names were converted to human gene symbols, whatever the organism studied; row order is not kept.

Column: fendo-13-953631.nxml--Locus
Caption: with mitochondrial diseases were successfully captured and met the criteria of quality control in **Table 7**  The analysis of 20 mtDNA variants in the case–control study from cohort 3MT-RNR1MT-ND1MT-ND2MT-CO2MT-ATP6MT-TGMT-ND3MT-ND4MT-THMT-ND5MT-ND6MT-TEMT-CYBMT-TT
Genes (9): MT-ND4, MT-ND5, MT-CYB, MT-ATP6, MT-ND3, MT-CO2, MT-ND1, MT-ND6, MT-ND2
